Paper: PMC5239479
Gene lists read by software from the paper's tables and supplementary files (Rummagene). Names were converted to human gene symbols, whatever the organism studied; row order is not kept.

Column: oncotarget-07-51335.nxml--Gene_Name
Caption: As a first step in our search for mechanisms by which P-Rex**1**  Genes regulated by HRG in T-47D cellsTop twenty HRG up-modulated genesGLIPR1SYTL2GBP1ITGB6AGPAT9 (GPAT3)DUSP6MAP1BMMP10ANXA1LYNMMP1SERPINA3MIR21KRTAP3-1SPRR1ASLC16A9EPGNITAG2IL6RSERPINB8Top twenty HRG down-modulated genesRANBP3LCAB39LODZ2 (TENM2)C10orf81 (PLEKHS1)AKAP6DLG2MDGA2FOXN3KLHL24NR1D2CDH10ANK3LRRC31BLNKVEPH1TMEM229BACOT6GRIK4ANKFN1CREB3L4
Genes (35): ACOT6, AKAP6, ANK3, ANKFN1, ANXA1, BLNK, CAB39L, CDH10, CREB3L4, DLG2, DUSP6, EPGN, FOXN3, GBP1, GLIPR1, GRIK4, IL6R, ITGB6, KLHL24, KRTAP3-1, LRRC31, LYN, MAP1B, MDGA2, MMP1, MMP10, NR1D2, RANBP3L, SERPINA3, SERPINB8, SLC16A9, SPRR1A, SYTL2, TMEM229B, VEPH1

Column: oncotarget-07-51335-s002.xlsx-p_0_005_FC_1_5-Gene_Symbol
Caption: 614 were down-regulated (Figure 1A). A complete list of HRG-regulated genes is presented in **Supplementary Table S1**
Genes (1048): AAAS, ABCC1, ABCC12, ABCC3, ABHD4, ABTB2, ACAD10, ACER1, ACER3, ACOT1, ACOT2, ACOT6, ACOT9, ACSL1, ACSM3, ACSS1, ACTA2, ACTBL2, ACTG2, ACTR3, ADAP2, ADCK1, ADCY9, ADGRG1, ADGRG6, ADHFE1, AEN, AFF3, AGPAT5, AGR2, AHR, AIP, AK4, AK7, AK8, AK9, AKAP13, AKAP6, AKIRIN2, ALDH1A3, ALOXE3, ALPK1, AMD1, AMIGO2, AMZ1, ANGPTL4, ANK3, ANKFN1, ANKRA2, ANKRD62, ANO5, ANXA1, ANXA3, ANXA9, AP1S3, AP4S1, ARB2A, AREG, ARG2, ARHGAP15, ARHGAP26, ARHGAP29, ARHGAP40, ARHGDIB, ARHGEF17, ARHGEF3, ARHGEF37, ARHGEF6, ARID2, ARL4D, ARRB1, ARRDC4, ARSK, ATF7IP, ATF7IP2, ATM, ATP10D, ATP2B1, ATP6V1B2, ATP8B2, ATXN7L1, AUNIP, AZIN1, B3GALNT1, B3GALT4, B3GNT2, BACH2, BAIAP2L1, BAMBI, BBS9, BCAS1, BCAS3, BCL6, BCOR, BDH1, BDH2, BDKRB2, BDNF, BFSP1, BIRC3, BKGD, BLNK, BMAL2, BMF, BMP2K, BNIPL, BRCA1, BRD9, BRINP3, BRIP1, BTD, BTN3A1, BTN3A2, BTN3A3, BUB1B, BZW1, C14orf93, C15orf61, C1GALT1, C1orf52, C20orf96, C3orf52, C4orf33, C5, C9orf43, CA13, CAB39L, CACNA1D, CADPS2, CALCOCO1, CALD1, CALM2, CAPN2, CAPN9, CASP9, CAST, CASTOR2, CAVIN1, CCDC112, CCDC117, CCDC148, CCDC171, CCDC28A, CCDC77, CCDC83, CCDC85A, CCDC88C, CCL22, CCL28, CCN1, CCNB3, CCND1, CCNJ, CCNYL1, CD44, CD68, CDC14B, CDC25C, CDCP1, CDH10, CDK14, CDK19, CDK5, CDK5RAP2, CDKAL1, CEMIP2, CENPK, CENPP, CEP170B, CEP19, CEP70, CEP83, CERS4, CFAP206, CFAP44, CFAP54, CFHR3, CHAF1B, CHD5, CHD6, CHD7, CHEK2, CHML, CHST1, CLCF1, CLDN7, CLDN8, CLIC1, CLIC6, CLIP1, CLN3, CLN8, CLTB, CNN1, CNNM2, CNNM3, CNPY4, COQ10A, COQ8A, CORO1C, COTL1, COXFA4L3, CPEB2, CPPED1, CRACR2A, CREB3L4, CREB5, CREBRF, CREBZF, CSAD, CSF1, CSGALNACT2, CSRNP3, CSRP1, CSTPP1, CTH, CTNNAL1, CTSO, CTSV, CXADR, CXCL12, CXCR4, CYB5D2, CYBRD1, CYFIP2, CYP24A1, CYP2R1, CYP4Z1, CYTH3, DAPP1, DCAF11, DCAF4, DDB2, DDX21, DEPDC1, DEPTOR, DGLUCY, DHRS3, DIAPH1, DISP1, DKK1, DLG2, DNAAF11, DNMBP, DNTTIP2, DOCK10, DOCK5, DOCK8, DQX1, DSC2, DSG2, DSN1, DTWD2, DUSP4, DUSP6, DUSP7, DYNLT3, E2F1, EDN1, EEF1A1, EFNA3, EFNA5, EFNB2, EFR3B, EGLN3, EHD2, EHHADH, EIF3J, EIF4G2, ELL2, ELOVL6, ELOVL7, ELP4, EML4, EMP1, EMP3, ENC1, ENDOD1, ENO2, ENO4, ENOX2, ENPP1, ENTPD1, ENTREP1, EPB41L4B, EPGN, EPHA2, EPHA4, EPN3, EPS15L1, ERBB3, ERBB4, EREG, ERMAP, ERO1A, ERRFI1, ESR1, ETS2, EZR, F2RL1, FAABTP, FADS3, FAM117A, FAM117B, FAM13C, FAM169A, FAM3C, FANCG, FAT1, FBP1, FBXL20, FBXO32, FFAR4, FGFBP1, FGFR1, FHL2, FJX1, FLNA, FLRT3, FLT4, FMNL2, FMO5, FNDC3B, FOXM1, FOXN3, FOXP2, FOXRED2, FRAT1, FREM2, FRK, FRMD6, FSD1L, FSTL3, FUT8, FYB2, FYN, FZD5, GABRG2, GALM, GALNT7, GAREM1, GARNL3, GASK1A, GBP1, GBP2, GDAP1, GDPD1, GEM, GGT6, GLIPR1, GLRB, GLRX, GM2A, GNA12, GNE, GNG12, GPC4, GPC6, GPCPD1, GPR158, GPR37, GPR37L1, GPR87, GPRC5A, GPX8, GRAMD1C, GRB7, GRHL3, GRIK3, GRIK4, GRPR, GSDME, GSTM4, GTF2H2, GTF2H2C_2, GTF2IRD2, GTF2IRD2B, GTPBP4, H2AC13, H2AC17, H2BC18, H3C1, H3C10, H3C11, H3C12, HAUS4, HBEGF, HBP1, HDAC5, HDAC8, HDGFL3, HEATR5A, HEG1, HELB, HERC3, HEY2, HFE, HK2, HMGCL, HMGCS2, HOMER2, HPRT1, HR, HS3ST3B1, HSD17B1, HSD17B12, HSPB8, ICAM1, ID1, IDS, IER3, IFI35, IFIT5, IFRD1, IGF2BP2, IL17RB, IL17RD, IL18, IL1R1, IL33R, IL4R, IL6R, INF2, ING4, INPP5J, INTS7, IPMK, IQCK, IQCN, IQUB, IRF1, IRF2, IRS1, ITGA2, ITGA3, ITGA5, ITGA6, ITGB6, ITGB8, ITPK1, ITPR2, IVL, JAG2, JAZF1, JHY, KANSL1L, KATNAL2, KAZALD1, KCNJ13, KCNS3, KCTD14, KCTD5, KDELR3, KIAA1328, KIF20A, KLC1, KLF10, KLF11, KLF13, KLF4, KLF6, KLF8, KLHDC2, KLHL13, KLHL18, KLHL24, KLHL38, KLK10, KMO, KREMEN1, KRT13, KRT15, KRT20, KRT23, KRT7, KRT80, KRTAP3-1, KRTAP3-2, KSR2, KTN1, LAD1, LAMB3, LAMC1, LAMC2, LARGE1, LCOR, LDB1, LDLRAD3, LDLRAD4, LGI1, LHFPL2, LHFPL5, LIF, LIFR, LIMK1, LIN28A, LIPG, LMO3, LMO7, LONP2, LONRF1, LPCAT1, LPGAT1, LPIN1, LPP, LPXN, LRFN4, LRIG1, LRIG3, LRP12, LRRC28, LRRC31, LRRFIP1, LRRK2, LRRN3, LTV1, LUM, LY6G5B, LYAR, LYN, LYPD3, LYRM9, LYST, MACC1, MACF1, MAGI1, MAK16, MAML2, MANSC1, MAP1B, MAP2K3, MAP2K5, MAP2K6, MAP3K14, MAP3K5, MAP4K4, MAPK10, MARCHF1, MARF1, MATN2, MATN3, MBD5, MBOAT1, MCAM, MCEE, MCM2, MCM3, MCM5, MCOLN2, MDGA2, MED10, MED11, MET, METAP1D, METTL25B, METTL4, MFSD2A, MGLL, MGME1, MICAL1, MICAL2, MINDY2, MISP, MKX, MMP1, MMP10, MMP13, MMP16, MMS22L, MPP1, MPP2, MPP3, MPPED2, MR1, MREG, MS4A7, MSANTD3, MST1, MST1R, MTARC1, MTERF2, MTHFD1L, MTMR11, MX2, MXD3, MYADM, MYEOV, MYH9, MYL9, MYLK4, MYO10, MYO1B, MYO1E, MYO5A, MYO6, MYORG, MYRFL, MYRIP, NAALADL2, NABP1, NAPEPLD, NBR1, NCALD, NCAPD2, NCAPH, NCEH1, NCKAP5, NCS1, NDC80, NDNF, NDP, NDST4, NECAB3, NECTIN3, NEK11, NEK3, NFKB2, NIBAN2, NIFK, NINJ1, NIPAL1, NLGN1, NMD3, NMNAT3, NMUR2, NOTCH1, NOXRED1, NPR3, NPRL2, NR1D2, NREP, NRG4, NSMCE4A, NSMF, NSUN7, NT5DC3, NTN4, NUDT7, NUMA1, OAZ2, OCEL1, OCLN, ODC1, OGFRL1, OIP5, OMA1, OPN3, OPTN, ORAI2, ORAI3, OSGEPL1, OSGIN2, OTOR, OTUD6B, OTULINL, OXTR, PAAF1, PAIP2B, PAN2, PARM1, PARPBP, PAWR, PBX1, PBX2, PCDH18, PCDHB16, PCMTD1, PCMTD2, PCNA, PDCD11, PDCD4, PDGFC, PDK2, PDLIM5, PER3, PEX11A, PFKM, PFKP, PGM2L1, PGR, PHACTR1, PHF21A, PHLDA2, PHLDB2, PIGA, PIGV, PIR, PITPNC1, PLA2G4A, PLA2G4F, PLAU, PLCB1, PLCB4, PLCD4, PLCE1, PLCH1, PLEK2, PLEKHD1, PLEKHG4B, PLEKHH2, PLEKHM3, PLEKHO1, PLEKHS1, PLK2, PLK3, PLXNA3, PMM2, PNMA2, PNPT1, POC1A, POF1B, POLA2, POP1, POT1, POU6F2, PPARGC1A, PPFIA1, PPFIBP1, PPL, PPP2R2A, PPP2R3A, PRDM10, PRELID2, PREP, PREX1, PRG4, PRIMPOL, PRKAA2, PRKCA, PRKCE, PRNP, PRRT3, PRSS23, PRTG, PRUNE1, PRXL2C, PSG5, PSG7, PSG9, PSPH, PTAFR, PTGER2, PTS, PUM3, PUS10, PVR, PXMP4, PXN, QPCT, RAB17, RAB30, RAB31, RAB32, RAB38, RAD51B, RAET1L, RALGPS1, RANBP3L, RAP2B, RAPGEF5, RAPGEFL1, RASA2, RASGRF1, RASSF3, RBAK, RBM23, RBMS1, RBP4, REEP4, RFC4, RFX5, RGL2, RHOBTB1, RHOBTB3, RHOH, RIBC1, RIOK3, RLN2, RND3, RNF128, RNF19A, RNFT2, ROCK2, RORA, RORC, RPF2, RRP12, RRP15, RRS1, RSAD2, RTCA, RUNX1, S100P, SACS, SALL2, SAT1, SATB1, SCHIP1, SCNN1G, SDC4, SDCBP, SDR16C5, SELENBP1, SEMA3A, SEMA3C, SEMA3F, SEMA7A, SEPTIN14, SERINC5, SERPINA10, SERPINA3, SERPINB8, SERPINE2, SESTD1, SFMBT2, SFN, SFXN2, SGCB, SH2D3A, SH3D19, SHISA2, SIDT2, SIPA1L2, SIRT4, SLC12A2, SLC16A2, SLC16A6, SLC16A9, SLC1A1, SLC20A2, SLC22A15, SLC22A23, SLC24A3, SLC25A27, SLC25A37, SLC2A1, SLC2A13, SLC35A1, SLC35E2B, SLC35F2, SLC39A14, SLC4A7, SLC5A12, SLC6A14, SLC7A1, SLC7A8, SLC8B1, SLC9A1, SLC9A2, SLC9A7, SLFN13, SLITRK6, SLK, SMAD3, SMARCA2, SMURF1, SNX29, SNX30, SNX33, SNX9, SORBS1, SORBS2, SOX2, SPAG5, SPAG9, SPATA13, SPATA17, SPATS2, SPATS2L, SPC24, SPC25, SPHK1, SPIDR, SPIRE1, SPNS2, SPOCD1, SPRED1, SPRED2, SPRR1A, SPRR3, SPRY2, SPRY4, SPSB1, SPTSSB, SQOR, SRGAP1, SRGAP2, SRGAP3, SSH3, SSTR2, ST3GAL1, ST8SIA6, STARD13, STARD5, STBD1, STEAP2, STEAP3, STEAP4, STK10, STON2, STOX1, STS, STX11, STX2, STX5, STXBP5L, SULF1, SUOX, SUSD3, SVIL, SYT1, SYTL2, SYTL3, TAF13, TAF1A, TAF6L, TANC2, TBC1D17, TBC1D2, TBC1D25, TBC1D5, TBC1D8, TBCK, TCAF2, TCEA3, TCF4, TCF7L1, TCP11L2, TDRD5, TENM2, TESK2, TGDS, TGFB2, TGM2, THAP2, THEMIS2, THRA, THYN1, TIGAR, TIMP1, TJP3, TLCD3A, TLCD5, TLR5, TM4SF1, TMC5, TMC7, TMEM116, TMEM129, TMEM139, TMEM187, TMEM229B, TMEM268, TMEM40, TMEM43, TMEM52B, TMEM86A, TMPRSS11E, TNF, TNFAIP2, TNFAIP3, TNFRSF10A, TNFRSF12A, TNFRSF21, TNFSF10, TNIK, TNS2, TNS4, TOB1, TP53INP1, TP53INP2, TPM1, TPM3, TRAF3, TRAM2, TRIB1, TRIM3, TRIM36, TRIM47, TRIO, TRNT1, TRPM8, TRPV6, TSPAN5, TTLL1, TTLL5, TUBA4A, TUBB2A, TUBB2B, TUBB6, TXLNB, UBASH3B, UBE2F, UBE4B, UCHL3, UGDH, ULBP3, UNG, UPP1, URB2, USP53, UTP23, UTP3, UXS1, VASH2, VCL, VCPKMT, VEPH1, VGLL1, VTCN1, WDR1, WDR19, WDR43, WDR47, XG, XRCC1, XYLT1, YPEL2, YPEL3, ZBTB10, ZBTB40, ZBTB44, ZC3H6, ZC4H2, ZDHHC2, ZER1, ZFAND5, ZGRF1, ZMAT4, ZMIZ1, ZNF14, ZNF267, ZNF280C, ZNF345, ZNF354B, ZNF365, ZNF441, ZNF442, ZNF552, ZNF597, ZNF625, ZNF676, ZNF76, ZNF841, ZPR1, ZRANB3, ZSWIM6, ZYX

Column: oncotarget-07-51335-s003.xlsx-HRG-PREX1_modulated_genes-Gene_Symbol
Caption: was reduced upon P-Rex1 silencing. A complete list of P-Rex1-regulated genes is presented in **Supplementary Table S2**
Genes (84): ACOT6, ACTA2, ACTG2, AFF3, AK9, AKAP6, ALDH1A3, ALOXE3, ALPK1, ANK3, BIRC3, BLNK, CAB39L, CALD1, CAVIN1, CFAP206, CFAP44, CHEK2, CNN1, COXFA4L3, CREB3L4, CTSV, DAPP1, DLG2, EFNB2, ELL2, EMP3, EPGN, FOXN3, GBP1, GBP2, GLIPR1, GLRB, GRAMD1C, GRPR, HEG1, HEY2, IDS, IGF2BP2, IL6R, ITGA2, ITGB6, KATNAL2, KRT15, LAMC2, LPCAT1, LRIG1, LRRC31, LRRK2, LYN, MAP1B, MCAM, MDGA2, MET, MKX, MMP1, MMP10, MYO1B, MYRFL, NR1D2, OSGEPL1, PBX1, PLCH1, PLEKHS1, PTGER2, RAET1L, RANBP3L, SCNN1G, SERPINA3, SERPINB8, SLC16A9, SOX2, SPNS2, SPRR1A, ST8SIA6, STEAP4, SYTL2, TENM2, TGFB2, TMEM229B, TNFAIP3, TNS4, VGLL1, ZRANB3
